Gene lists read by software from the paper's tables and supplementary files (Rummagene). Names were converted to human gene symbols, whatever the organism studied; row order is not kept.

Genes (5): AREG, EGF, EPGN, EREG, BTC
Column: fphar-12-642820.nxml--Ligand
Caption: Kongstorp et al., 2019, rheumatoid arthritis and cancer (Wangzhou et al., 2021) (summarized in **Table 1**)  Summary of EGFR ligands and their implicated actions in painHigh affinity ligandsEGFBTCHB-EGFTGFαLow affinity ligandsAREGEREGEPGN

Paper: PMC8149758
